Paper: PMC3942037
Gene lists read by software from the paper's tables and supplementary files (Rummagene). Names were converted to human gene symbols, whatever the organism studied; row order is not kept.

Column: supp_evu025_Welch_et_al_GBE130832_SI_Tables_3-8.xls-SI_Table_7-Unnamed_0
Caption: Supplementary Data
Genes (34): ABCB6, ALDOB, ALOX5, ATF3, BCKDHB, BCO2, CAV3, CPS1, CRTC2, CYP17A1, CYP27B1, CYP2F1, CYP2R1, CYP2S1, CYP7A1, DEGS1, EARS2, ENG, FBP1, GLA, IRS1, KDR, MSTO1, NOA1, NOS3, OGFOD1, PC, PCK1, PNPT1, PPOX, RMDN3, RSAD2, TBXAS1, TLR4
